Paper: PMC6688172
Gene lists read by software from the paper's tables and supplementary files (Rummagene). Names were converted to human gene symbols, whatever the organism studied; row order is not kept.

Column: v1.xml-Table_1-Gene
Genes (5): BLM, RB1, RECQL4, TP53, WRN
